Paper: PMC11121090
Source: Rummagene, which extracts columns of genes from supplementary tables. Genes are given as human symbols even where the study used another organism, and not in the table's order.

Column: genes-15-00640.nxml-Table_2-Gene_ID
Genes (13): CCND3 CD200 CD47 CSNK1G1 FBLN2 HNRNPC IRAK4 POLQ POLR2D RTCA SGMS1 SNRPA1 VCAN
